Paper: PMC9673795
Gene lists read by software from the paper's tables and supplementary files (Rummagene). Names were converted to human gene symbols, whatever the organism studied; row order is not kept.

Column: TMYC_A_2079745_SM1247.docx-3-Isolate
Caption: Supplemental Material  Click here for additional data file
Genes (8): CNR2, C2, CNR1, C6, C4A, C3, C5, C7
